Paper: PMC8918735
Source: Rummagene, which extracts columns of genes from supplementary tables. Genes are given as human symbols even where the study used another organism, and not in the table's order.

Column: Table4.XLSX-IPG_rep50697_meta_genes_table-Supplementary_Table_4_93_Common_Genes_in_the_Astrocytes_AD_vs_Healthy
Caption: Click here for additional data file
Genes (85): NALF1 TRIM9 STK33 NKAIN4 GLUD1 PDE5A RGS7 OAF NRXN1 GABRB1 EMX2 GRM3 GPM6A FOS GABRA2 INTU TMEM132B NKAIN3 HES1 EGLN3 LINGO1 MGAT4C ZSWIM6 PDGFRB ADAMTS17 PPP1R3C NTRK2 ZMAT1 SLC1A2 PHLPP1 SLC4A4 RNF19B LRRC4C NHSL1 CSGALNACT1 OPHN1 PAMR1 FAM184A NCAM1 LSAMP HSPA1A SLCO1C1 NTM SLC8A1 AGBL4 PIK3C2A GNA14 RAB34 ADGRV1 TUBB2B ATP5ME WIF1 MSI2 LRRC3B FUT9 HSP90AA1 GALNT18 ZFP36L1 ESRRG HES4 FSTL5 PREX2 GFAP LMO3 SH3RF1 PDE7B CDC37 PTN STON2 GAREM1 HSPA1B TMEM108 CACNB2 P2RY14 TENM2 ARHGAP24 TNIK APOE RBM6 SLC30A10 GPC5 CST3 ETNPPL PDE4D RHOJ

Column: fphar-12-720170.nxml--Gene_Name
Caption: in astrocytes from the entorhinal cortex in the brain of AD is listed in **Table 6**  Top 25 differentially expressed GWAS genes in astrocytes from entorhinal cortex in AD brain based on analysis using the web tool available at http://adsn.ddnetbio.com/NKAIN3LRRC4CCADM2DLC1APOETNIKGADD45GFRMD4ACTNNA2NPAS3NCKAP5RORAFBXL7AHNAKFAT3SLCO3A1SH3RF1CACNA2D3DLG2PDE7BSPON1PTPRGCDH23AUTS2LUZP2
Genes (25): FBXL7 TNIK DLC1 PTPRG SLCO3A1 NPAS3 FRMD4A CACNA2D3 AUTS2 PDE7B LUZP2 CTNNA2 SH3RF1 LRRC4C APOE RORA FAT3 DLG2 SPON1 AHNAK CDH23 NKAIN3 GADD45G NCKAP5 CADM2
